Paper: PMC8299278
Gene lists read by software from the paper's tables and supplementary files (Rummagene). Names were converted to human gene symbols, whatever the organism studied; row order is not kept.

Column: Data_Sheet_2.xlsx-hsa-miR-590-3p-Unnamed_3
Caption: including miR-492, miR-590-3p, and miR-631, were predicted using the miRTarBase database. As shown in **Supplementary Table 5**  Click here for additional data file
Genes (388): ABHD15, ABHD17B, ACOT2, ADAMTS4, AEBP2, AGTPBP1, ALG10B, ALOX5AP, AMOTL2, ANGEL2, ANP32E, APC, ARL14EPL, ARL5B, ARPC2, ATF7IP2, ATP13A3, ATXN1, B3GNT2, BACH1, BAG4, BANK1, C21orf58, C2CD5, C6orf62, CACNG1, CAMK2N1, CAND1, CASP10, CBX1, CCL5, CCNB1, CDC27, CDC50A, CDK1, CDKN1B, CENPQ, CFAP418, CHAF1A, CHDH, CHIC1, CHRNB1, CIAO2A, CITED2, CLN8, CMPK1, CRAMP1, CSNK1D, CSTF1, CTNNBL1, CTSB, CTTNBP2NL, CYRIB, DCAF16, DCAF7, DCTN6, DDAH1, DDIT4, DENND4C, DEPDC1, DHX57, DIPK2B, DKK3, DMXL1, DNAJC10, DR1, DSN1, DYRK2, EFCAB14, EIF4A2, EMC7, ENAH, EPB41L1, EPB42, EPHA7, ERVV-1, EXOC5, FAM161B, FAM8A1, FANCF, FARSB, FBXL13, FBXW7, FMC1-LUC7L2, FNBP1L, FOSL2, FOXG1, FSD2, GALNT1, GATAD2B, GDPGP1, GFPT1, GGCX, GLO1, GMEB1, GNAQ, GNG12, GPATCH11, GPATCH8, GPCPD1, GPN2, GPR141, GRIK4, GSKIP, GSR, HAUS3, HDIP1, HIPK1, HNRNPA0, HNRNPF, HNRNPK, HSPA13, HSPE1-MOB4, HUWE1, HYPK, ID4, IFT74, IL6ST, INTU, IPPK, IREB2, ITPKB, ITPRIPL1, JCAD, JMJD1C, KANSL1L, KAT6B, KCTD20, KHSRP, KIAA0930, KIAA1614, KIF1C, KLHL15, KLHL31, KMT5B, KRABD4, KREMEN1, LETMD1, LIMS1, LMBRD2, LRRC58, LUC7L2, LYRM7, MACC1, MAGEA3, MAGEA6, MALT1, MANEAL, MAP2K6, MAP3K5, MAPK14, MAPK8, MBNL1, MBTD1, MDM2, MED13, MED13L, METTL8, MIB1, MIDN, MIER3, MIMS1, MIXL1, MOB4, MOGAT1, MRPL19, MRPL50, MRPS10, MSANTD4, MSH3, MTCL3, MTF1, MUC20, MXI1, MYEF2, MYZAP, MZT1, NAA15, NAA30, NCKAP1, NCOA3, NDUFA12, NDUFB5, NDUFV3, NECTIN4, NEDD4, NEO1, NFIB, NFRKB, NHLRC2, NHS, NMNAT1, NOA1, NOM1, NPFFR1, NPR1, NR3C1, NRIP1, NRIP2, NUCB1, NUDT7, NUFIP2, NUP133, NUP205, NUP42, NUP58, ODR4, OIP5, OLR1, PAH, PARP16, PAWR, PBOV1, PCDH11X, PCDH11Y, PCNX1, PCYOX1, PDE4C, PDIK1L, PEX11A, PEX13, PGAP1, PGPEP1, PHACTR2, PHC3, PHEX, PHTF2, PIGA, PIGM, PIGP, PIWIL2, PLA2G7, PLEKHA1, PLEKHA2, PLEKHA3, PMAIP1, PNN, PNPLA3, POFUT2, POLR3A, POU2F1, POU5F1B, PPP1R15B, PPP1R3D, PPP2R1A, PPP2R5A, PRKAR2B, PRKD2, PRR15L, PTBP2, PYROXD1, QNG1, QTRT2, RAB10, RAB13, RAB3B, RAB9B, RABGEF1, RACGAP1, RAD51, RAP2C, RASA4, RBM12B, RBM23, RDH11, REEP3, RHOB, RHOBTB3, RHOH, RNF11, RNF141, RNF217, RNPS1, RPL15, RPS3, RSRC1, RTN3, RWDD1, SBDS, SCARB2, SEC23B, SELENOI, SEMA3D, SENP1, SERTAD4, SESN3, SETD5, SETD7, SGCB, SH3KBP1, SIAH2, SIGLEC14, SKI, SKP1, SLC16A10, SLC1A5, SLC24A2, SLC25A32, SLC25A4, SLC25A45, SLC25A46, SLC35E4, SLC35F6, SLC66A1, SLC71A1, SLC8A1, SMIM14, SMU1, SNED1, SOCS7, SPATS2, SPIC, SPN, SPNS1, SPPL3, SPRY4, SREK1IP1, SSBP2, SSPN, STX16, SVIP, TAF1D, TBX18, TCN2, TEAD3, TENT2, TENT4A, TERF2IP, TET2, THAP8, THG1L, TIMM29, TK1, TLCD2, TM6SF1, TMEM120B, TMEM123, TMEM259, TMEM33, TMX3, TNFRSF11A, TNFSF14, TRA2B, TRABD2A, TRIM72, TRPS1, TRUB1, TSC22D1, TSHZ2, TTC38, TTC9, TTR, UBN2, UBXN2A, UGGT1, USP38, USP6NL, VHLL, VKORC1L1, VPS35, WAC, WASL, WDR59, WNK1, WTAP, XKR7, YIPF4, YTHDC1, YWHAZ, ZBTB18, ZBTB7A, ZEB1, ZEB2, ZFP14, ZFP37, ZMIZ2, ZNF260, ZNF264, ZNF276, ZNF366, ZNF383, ZNF507, ZNF519, ZNF529, ZNF639, ZNF71, ZNF75A, ZNF780A

Column: Data_Sheet_2.xlsx-hsa-miR-492-Unnamed_3
Caption: including miR-492, miR-590-3p, and miR-631, were predicted using the miRTarBase database. As shown in **Supplementary Table 5**  Click here for additional data file
Genes (45): AKIRIN1, ALB, BAAT, BID, BSG, BTG2, BUB3, CDC34, CDKN2A, CEBPG, COLGALT1, CYP20A1, DHX33, GAPVD1, GDA, GMEB2, HNRNPAB, HSD3B1, IGF1R, INF2, MAP2K2, MAT2A, MZF1, PDZD8, PGAP4, PPP6R1, PTEN, PYCR3, RCC2, RFWD3, RPH3AL, SAMD12, SAPCD2, SLC38A5, SPA17, ST6GAL1, SURF6, TAX1BP3, TCF21, TM4SF18, TMEM239, UBN2, WDR45B, XPC, ZER1

Column: Data_Sheet_2.xlsx-hsa-miR-631-Unnamed_3
Caption: including miR-492, miR-590-3p, and miR-631, were predicted using the miRTarBase database. As shown in **Supplementary Table 5**  Click here for additional data file
Genes (49): ADM2, ANKRD27, ANO6, ARL8B, ATG9A, BTG2, CDC34, CEBPG, CKAP2L, F2RL2, GMEB2, GPRC5A, HNRNPAB, HRK, ITGA3, KITLG, LRWD1, MAFG, MAT2A, MIDN, PABPC1, PABPN1, PARVA, PDZD8, RNASEK, SCD, SFMBT2, SLC38A5, SLC7A5, SMAD4, SULT1A1, SUMO2, SYNCRIP, SYTL4, TBC1D19, TGFB2, TMEM239, TOR3A, UBE2C, WBP2, WDCP, WDR45B, YWHAB, ZAP70, ZER1, ZNF449, ZNF526, ZNF689, ZNRF3
